Paper: PMC8629395
Gene lists read by software from the paper's tables and supplementary files (Rummagene). Names were converted to human gene symbols, whatever the organism studied; row order is not kept.

Column: pgen.1009926.s003.xlsx-Sheet1-Unnamed_8; pgen.1009926.s003.xlsx-Sheet1-Unnamed_9
Caption: within the article, figures, and supplemental tables. The RNAi screen data is provided in **S1 Table**  RNAi screen data.(XLSX)  Click here for additional data file
Genes (21): CEBPZ COPS2 DEAF1 FOXO1 FOXO3 FOXO4 NFE2 NFE2L1 NFE2L2 NFE2L3 PHF20 PHF20L1 POU6F2 PPA1 PPA2 SSRP1 TAF1 TAF1L TAF9 TAF9B ZNF576
